Paper: PMC4887701
Gene lists read by software from the paper's tables and supplementary files (Rummagene). Names were converted to human gene symbols, whatever the organism studied; row order is not kept.

Column: v1.xml-Table_1-Gene_s_of_Interest_Within_or_Near_the_Associated_Interval
Genes (11): PHACTR1, HNF1A, WDR12, SORT1, CXCL12, MIA3, LPA, PCSK9, SH2B3, MRAS, LDLR
